Gene lists read by software from the paper's tables and supplementary files (Rummagene). Names were converted to human gene symbols, whatever the organism studied; row order is not kept.

Genes (1753): TNFAIP2, SEPTIN3, LDLRAD3, STARD3, INTS2, PI3, ZBTB6, APBB2, MUC20, AMPD3, MAPRE1, PPM1H, SNX25, HSPH1, PSORS1C2, VTCN1, OSBP2, ANKS6, FZD3, EPDR1, IARS1, CAVIN3, RADX, BICD1, KHDRBS3, KCNMB4, SIM2, ADARB1, GNA15, TGM1, CYP1A1, ACTN1, POR, SENP2, RHEBL1, GCLM, ASPHD1, STT3B, CTNNB1, LARP6, KRT83, SLC35G2, HAPLN3, PLEKHA1, GCOM1, PRAME, UBE3C, VCL, GOLT1A, MTCL1, SLC16A13, SYNPR, PGC, SLC19A2, FAM222A, GAD1, ABHD4, SRD5A1, SLC4A3, FYCO1, PDLIM4, ADGRF4, MYCN, IGFBP3, C1orf116, GNAI2, SMLR1, SERPINE2, REEP6, AHR, HAS3, PHLDA2, SEMA3A, SLC51A, PRAF2, BTRC, KLHL17, WDR44, RIPK2, SNCG, PALB2, TM2D2, GDPD5, TRPV4, ADGRD2, IL1RAP, CABYR, TXNRD1, DUSP4, SCARB1, ATP12A, RHOT1, CHPF2, CCDC28B, GABARAPL1, ADGRF1, GRIN2D, TANGO6, CLBA1, FADS6, UNC5A, TMEM181, KCTD20, ATP6V0E2, CDK6, PLEKHN1, CECR2, TMEM245, MYZAP, LY6D, FBXW11, SLC40A1, MIB1, POMGNT2, STRIP1, EN2, CITED4, SHH, CD99L2, MUC16, SDC3, LAMA5, NCCRP1, SLC30A2, INHBB, BAMBI, PLK3, RHOBTB2, CFAP46, C5orf24, RSPH4A, DMBX1, SAA1, DEFA5, CD46, PTGES, SLC7A7, STYXL2, PODXL2, UXS1, PKIA, GNA12, CXCL16, ATP6V1C1, KIF3C, DUOX2, LRRC8B, TRIB3, HOXB8, CCDC9B, IRAK2, ST3GAL6, KRT34, YIPF7, PSCA, SNRK, GLS2, TNNT1, IVL, NTRK2, RHBDF2, PRSS1, UBE2H, AJUBA, AFAP1L1, MAP7D2, DIO3, WWC1, CXCL1, PPP1R3D, SCAMP1, SGPL1, ITIH6, ADRB1, TNF, NEDD9, NFE2L3, GALC, GDF15, STRIP2, ZNF670, NMB, KIFC3, BOK, GPD1, CX3CL1, PSAT1, ELMO2, SLC12A2, BCAS4, ATG9B, SC5D, RAI14, MAB21L4, PKP1, CASP2, STPG4, SLCO4A1, PKM, HEATR6, ZNF354A, LAMC2, MMP1, SMURF1, GSTT2B, EEF1A2, GCLC, GLS, CBX8, KLRG2, CLDN9, ELOVL7, DUSP14, LAMP2, SETD7, CYP1B1, SPRTN, UGT1A6, S100A5, NOTUM, AQP6, UPK3A, HS6ST2, ACER2, CCDC136, PRMT3, FRMD5, GLIS2, C6orf15, HKDC1, ACSL4, NUDT4, SLC7A11, RHOF, CAMSAP2, CCL26, ABCC2, ZNF629, SLC1A1, GPR137B, GDA, PLA2G12B, FZD7, RTN4R, SAMD4A, PFKFB3, DHCR7, NALF2, TGFBR3, IFI6, KRTAP3-1, NAV3, CHAC1, ECEL1, VGLL3, LRAT, KLK11, PCBP3, SORD, AMN1, DOCK9, CLDN1, ZNF286A, GDI1, SIX2, SMIM29, PRKCG, GLB1L2, KCNJ14, RHPN1, SLC4A8, RIMBP3, NUP98, MSX2, JAG1, LPCAT3, NXPH4, CAMKV, TRNP1, COMP, ZNF488, PLEKHA8, FEZF1, HMGA1, PNPLA3, BBS2, KPNA5, DAPP1, ACSL5, OR2I1, ZNFX1, TWSG1, PTPRR, DNAH5, P4HA1, CDCP1, DTNB, PLA2G15, PLAG1, MUC17, PNMA1, CDK17, IRAK1, RAET1L, PACS1, CTPS1, RBFOX2, NSMF, QPCT, ALDOB, CD55, CACNG4, MYC, TUFT1, VEZT, MBTPS2, EPHB1, ARHGDIG, GALNT2, HTR1D, DPYSL2, PGK1, ELOVL5, RB1CC1, CDSN, UNC119, NRIP3, ZUP1, ANGPTL4, WNT3, ZNF185, FAM171B, MAOB, PFKFB4, URB1, SRRM3, MICALL1, APLP1, ALCAM, CHI3L1, ZNRF3, PDGFB, ALOXE3, BTBD3, ANKEF1, TEX48, MMP17, APOBEC1, HIVEP2, LAMA4, FBXL2, ZNF260, SLC34A2, FAM3B, SLC35E4, TMEM9, PPBP, PEG10, IGFL2, KRT17, TGIF2, KCTD19, NOMO1, IL32, CTXN1, TFE3, TNFRSF19, SLC6A4, MGAM2, TPD52L2, FSTL3, KRT81, GPAT4, SLC7A1, FGF22, SORL1, MS4A10, GABRP, PTPN13, SLC2A12, AACS, CALCOCO1, DDN, TMBIM1, EPHX4, FAM169A, TCFL5, SLC41A1, WDR93, KCNJ4, TMEM221, SMIM10L2A, RRM2B, IFIT5, KBTBD8, SLC46A1, FHIP2A, MAP6, LMCD1, VANGL1, REEP2, GRK3, ARHGAP29, ULBP2, NR1D2, ITGA3, WWC3, CST6, CLSTN3, EDC3, SLCO1B1, NBPF3, AP3M2, GRINA, ARHGAP12, FECH, TBC1D2, ATP13A2, PAM, MVD, AMZ1, CCNG2, SMIM10L2B, LRP8, ENO2, PHLDA3, ABTB2, NMD3, PLAAT3, CSNK2A3, SHISA8, ZNF805, SFXN3, ATP2B4, CDR2L, ZNF445, CLDN6, PIK3C2A, FGF19, SPRR2D, CCP110, ANXA8L1, CALCA, DSG4, DRAM1, SQSTM1, KRT80, PIP4K2B, C1QL1, ASB4, ECM1, KPNA7, HSF2, CD59, SARM1, SFRP5, PIKFYVE, SBSPON, PGAM4, MSANTD3, CRABP2, SLCO1B3, NCSTN, SLC2A6, H3C6, AMOTL2, GJB3, ZNF235, CCNJ, LAMB3, TBC1D16, ISM2, GDPD1, ECE1, ALPK3, TYW2, SEMA4F, KIF1B, CRYBG2, ANO1, VWA2, SLC17A5, UBASH3B, DNAJC6, PLAUR, MORC4, MCFD2, PIM1, CD44, CALB2, FZD9, SLC35F3, CSPG5, MYRFL, TNKS2, ZCCHC12, UGT1A10, TBX15, CYP1A2, CAV2, CFAP45, PRSS22, NEU1, AMIGO2, PPM1F, PRB2, MDFI, MUC5AC, EPHB6, CYP2E1, PCP4L1, SULT2B1, ZNF343, AOC2, MYRF, RPS6KA2, CXCL6, SEMA3B, ARHGEF37, PCBP4, SLC9A6, ACVR1, WNT7A, ATMIN, AP3M1, GLI2, ADRA2C, INA, DUOXA1, ACSL1, RAB3B, SPINK7, LHB, RGPD5, TLL2, FSCN1, TSPAN5, ANKRD50, GREB1L, AKAP12, PITPNC1, ZNF234, CLCN4, CD109, APMAP, KLHL11, SEC14L4, FRAS1, UBD, LDLR, SELENOI, AHNAK2, GCH1, TMEM151A, TNFRSF10D, MAT2A, SNTB1, IFFO2, METRN, PLOD1, OBI1, ISYNA1, PSAPL1, GAL, TRIM5, GEM, CDA, PIP5KL1, PVR, G3BP1, CHST4, DGAT2, CEMIP2, SHISA4, ASCL5, SCN5A, KRT38, UGT1A4, MELTF, KRT4, ANKRD34A, CA13, PRRG1, TRIM16, DGCR2, CEMIP, IL1RN, OTUB2, FKBP9, B3GALNT1, SOX9, ELOVL4, ZYX, ZNF778, RIPPLY3, AASDHPPT, ST3GAL1, ADAM8, ZNF222, FAM241B, MBNL2, LRRC42, KIAA1958, SPTBN5, BLTP3A, TULP4, LRRC8A, CHPF, MFSD2B, FOSL1, IGFL1, SLC6A6, SLC39A4, DUOXA2, FOXN2, WFS1, PIP4K2C, BSN, PPP2R2C, DOLK, CEP170, DKK4, TM7SF2, SLC30A3, RNF223, PAX9, SHC4, ZNF75D, POLR1B, FRMD6, PLIN2, SLC2A1, SAMD8, ACTR3B, RGS11, SYT1, RNF24, RIPK4, ANO4, SLC39A6, ANXA10, KRT23, FAM53C, PRSS35, ABCB1, EAF1, TGFB2, TFF2, NMU, FGD6, SLC12A7, DDX3X, PTPN14, SLC25A44, TCF7, IPO7, PIGA, ANOS1, PEDS1, NT5C2, KCNS1, PPP2R5B, FLNC, DOC2B, SLC38A7, ELP1, DBNDD1, CSRNP2, IL23A, RNF6, AXIN2, THAP8, KLK6, TMEM43, SLC5A9, EVX1, PCDHGB2, TMEM25, JCAD, TENT5B, PITX2, COLGALT1, RBPMS, FOLR1, INSIG2, EPB41L5, SLC45A4, RNF43, IGFL4, SLC25A1, ALDH18A1, AHCTF1, TFAP2C, GAPVD1, LYZ, ORMDL3, SLC3A2, NETO2, CBX6, SUN1, HSPA12A, FRMPD1, DUSP10, PLXNA1, UBR3, CEP76, VWA1, FIGNL1, STAM, MEAK7, NRP2, MME, SERPINB2, GPX3, HSDL1, PLAGL2, P4HA2, EEPD1, NOCT, TECPR2, ODAM, NFE2, PCMTD2, AQP5, FADS3, KLHL21, LTBP1, CYP2S1, HSPG2, IDE, GBE1, L1CAM, JPT2, CDC14B, STK38L, AFAP1L2, FILIP1L, TMEM150A, POFUT1, EPPK1, XPOT, ZNF35, ARHGAP23, CSE1L, TLX1, CAB39L, PNCK, PRB1, POU4F1, SNN, TICAM1, SULT1C3, SEMA7A, KCNV1, SH3BP4, FDFT1, KRTAP2-3, BAG2, ITGA2, KRT6A, LY6G6F, EFR3A, TRIM23, MXRA7, BICC1, TNS4, GTF2IRD1, TRPC4AP, DYRK3, INHBA, PTCHD1, DDHD2, ACMSD, ALS2, KCNK7, MSMO1, LRATD2, SLC38A2, DPYSL5, RPRD1B, FBN2, REN, NCDN, SFTA2, JAG2, SCD5, CAV1, UGT1A5, SLC52A3, ANXA2, LCN2, ITGB6, GSDME, OSBPL3, TAS2R4, LAMB2, RBP3, KRT37, SLC9A7, KCTD11, E2F6, TDO2, UPK3B, NANP, INSL4, GJC3, GSDMA, RPTN, HSPB8, PTBP3, DMKN, NTF4, MYT1, PIAS3, MCIDAS, EDAR, BBLN, EFR3B, CXCL8, WWTR1, KLK8, PAEP, GLTPD2, KHK, L3MBTL1, FBXO33, CHRNB1, CLDN2, HSD11B1L, RNF224, A4GALT, UGT1A3, FLRT3, CKM, OTX1, TRIB2, FHL2, RAET1G, TMPRSS3, WDR11, XKRX, HIVEP3, TMEM17, GJB6, CASK, PSPH, CTH, PALM3, SCARB2, SERINC5, KBTBD6, UPK1A, CCNY, ZNF449, FBXO30, CNNM1, TMCC1, PTPRU, UHMK1, ZMAT3, ZNF583, NKD1, GRIP2, SH2D5, GIT1, ABCC10, RAMP1, TOMM34, MPZL3, SLIT1, RBMS2, CACNA2D3, FLNA, UBE2W, ANXA3, NDST1, TPPP, POU2F3, TTC8, GREP1, AGRN, GPR180, TGFBI, TGM2, PIK3R3, PHLDB2, CLDN10, PRR36, WFDC10B, HACD1, IGFN1, TOR1AIP2, JRK, LHX6, CKMT2, WFDC13, JUP, ELOVL3, MACC1, SLC27A1, ENPP5, CCNO, TSKU, PELI1, TM4SF20, PCDHGB7, PAX8, ALDH1A3, PDX1, APP, TNFRSF21, KIF3A, CLDN12, STAU1, LPIN1, SOCS7, SCRN1, SLC6A20, PRSS2, SH3BP5, RNF128, VAT1, NEDD4, SMARCAD1, KRT75, PDP1, HSD3B1, ZNF365, MED1, POLR3A, ZDHHC9, HEPHL1, ITGAV, ABTB3, CMTM6, DNAH12, DENND2C, PRNP, TIGD2, KRT84, KLF1, ABHD12, ATP6V0A4, FABP6, TNFSF9, KIAA0040, MTTP, KRT16, PARP14, PTK7, SACK1A, TYRO3, MRTFB, EYA3, AP4E1, LY6G6C, TCN1, ABCA13, C1orf198, SERPINB7, ERP27, RYR2, AADAC, STRA6, ZNF695, GRIN2B, WNT7B, MTHFD1L, KIRREL1, DRD1, KCNK5, LBH, GEMIN5, FCHSD1, NQO1, FAM131C, SERPINI1, GPAM, TOM1L2, PACSIN3, AMFR, LAMP3, UGT8, PGF, GNB5, LZTS3, NPLOC4, LARGE2, PLEKHB1, PPT1, KDM4A, FAM234B, MAPK8IP1, SMKR1, C2orf66, RNF39, EXOC2, RBCK1, LYRM9, IL33, USP44, GABRE, ZKSCAN3, MAPK15, PAH, MSX1, NPFFR1, PIR, GRB10, DYNLT3, SERAC1, KIZ, KLF7, ADAM10, ABCG1, ALPP, MRGBP, TNK2, RNF146, EVA1A, CASTOR2, ACTBL2, BBS10, DNAAF3, ETV5, PUS7, BLACAT1, NINL, ZNF550, TTPAL, NAT14, GALNT18, B3GALT6, PRDM12, PHAF1, CSRP2, GPRIN1, NPC1L1, PLA2R1, ABCA12, PLAAT1, COL16A1, GZF1, PLPPR2, MTMR6, MAPT, SEC23IP, KIF1A, RCBTB1, API5, PFKFB1, SLC4A9, MINPP1, CBS, LY6E, GPR157, PALD1, LPGAT1, SLC49A4, OR10H1, IGFBP1, BCAM, CPA4, INTS7, EPOP, NSDHL, MOCS3, MGAT5, SLC12A4, ANXA1, ZBED2, TMEM139, TTC9B, PEA15, FZD4, CCDC198, APLF, ZMYM2, SAV1, SLC11A2, CEACAM18, NEFL, LIPG, IDS, SERPINA4, KLC3, ABCC1, ZC3H10, MOSPD1, NALF1, NATD1, SMAD3, BNIP3L, PLK5, SLC35D3, USP35, LMTK3, B4GALT6, TSPAN9, LPCAT1, TPBGL, CMTR1, MAP4K2, MYH4, NDRG4, DSE, SERINC3, MICA, SESTD1, EPHA2, ZNF473, FYTTD1, GM2A, ACOT9, SPRR1B, KRT6C, SHC2, PCSK9, KLK10, ACSL6, FBXO21, ZCCHC18, IGF2BP3, UBA6, ZNF845, ZNF280A, MTMR12, COLGALT2, VSTM2L, FBP1, EGFL7, CBX2, IDI1, NMUR2, MED20, SCEL, PROCR, TACSTD2, TFPI, STC2, HCAR1, GSTM3, LRCH1, CALCB, LRRC58, POPDC3, IL17RD, LHFPL2, COL17A1, PLK2, CEP19, KRT14, RETREG3, ANGEL1, GAST, MAPRE3, TNFRSF10C, RHBDF1, ARHGEF3, LRRC8E, CYP3A7, PERP, CREG2, ULK2, CLDN20, PGBD5, TMOD2, MLLT11, EIF5A2, INPP4B, PJA1, CDH3, SLC39A13, WDR54, INPP5F, CPO, TTC9, LANCL3, ZSWIM1, POMK, ZNF790, SEC14L2, NPSR1, TNNC1, PSORS1C1, TUBB3, PRR9, LAMC1, FAM217B, MTMR1, GJB4, MATCAP2, DSG3, ZNF585B, MORN4, IGF2R, CABP1, IFNLR1, BCL2L1, CMTM7, UNC93A, ZSCAN2, FGF18, TUBA1A, NOTCH3, LTO1, CD82, LEMD1, FAM227A, ZFX, CXCR2, ACAT2, PDE10A, YTHDF1, ABHD6, FBXO2, NCS1, GULP1, MMP10, URB2, IQANK1, HS3ST1, FUT1, SDC4, SLC19A1, FOXC1, BACH1, SLC29A1, PTCD2, TBC1D1, TNFRSF1B, PTCHD4, TXNRD3, MYL9, STK32C, NUP188, MMP20, LDLRAD1, PRPF4, SMCO3, TRAM1, CLCN5, DRC10, YTHDF3, MB21D2, SPOCD1, NEK7, XPO5, APOA1, KLK7, S100A11, CBARP, MYO18B, SMOX, GPR37L1, SERPINB9, SLC45A1, SH3TC2, OTUD4, WDR47, CDON, DACT1, TNFSF15, FAM89A, C4BPB, AGAP3, KRT13, PHACTR3, KCTD21, ARMC9, MMP7, ASIC1, CYSRT1, INTS5, DKK1, SOX8, MYEOV, PROSER2, CRY2, PPFIA4, ITGB1, PELI3, EXT2, LHFPL7, SNTA1, SPNS2, DBN1, SRD5A3, SPRR3, CDKL3, ALDOC, ROPN1L, POFUT4, PAPSS1, STXBP1, FAM91A1, SLC5A3, PLAAT5, AQP2, PRSS23, B3GALNT2, SEMA3C, PANX1, DDX20, GRAMD1B, GPSM1, CAVIN4, RBAK, CSF2, NPC1, CCND1, ABLIM3, GJA3, ITGA6, ALDH4A1, CDC14C, PCYOX1, ABHD2, MAP4K3, ANKRD1, ADIRF, STK31, NDP, ESYT1, GRHL1, GRHL3, ZNF174, ITGB8, HSPA4L, SPC24, RPE65, SP5, SLC34A3, OBSCN, PFKM, SLC16A4, ZNF281, PITRM1, SEC14L6, AOAH, UGT1A1, AARS1, BNIP3, SLC39A10, SAXO3, DSTYK, PEX5, UGGT2, CA9, GNPDA1, LDB1, USP6NL, FOXQ1, SPINDOC, DCUN1D3, AKR1C4, KIAA1191, ZNF319, ZSCAN22, TIPARP, ZNF623, C8orf58, SLC20A1, PLD6, PKD2, CNTN2, ZZZ3, MSANTD4, PIK3AP1, BMAL2, HABP4, GPR87, ATP13A3, TTLL4, MSLN, NUP205, TPST1, CTSH, GDAP1, GALNT6, CAMSAP1, ANO6, TUBB2B, TNC, PACC1, FBXO44, KRT7, PADI1, ZNF114, TMTC3, MAK16, WWC2, ARVCF, BMP7, ULBP3, CCDC78, VPS18, PLAU, GJC1, DEAF1, ME1, EREG, RAB6B, TOMM5, XPR1, ABCA7, TFAP2A, FHL3, ZMYND15, PLBD2, BMP4, STX1A, MYOF, SEC23A, CEP85, ZBTB26, ZNF416, KIAA1549, ARHGEF4, BCR, UBTD1, SLC35D4, C1orf216, ELFN1, OCLN, LRRN1, CIMAP3, PLEKHG1, SLC15A1, TNNI3, MRNIP, TM4SF1, SPINK13, EXOC6B, ARHGAP40, NRCAM, RTN2, RTL10, LDHC, RBP1, KRT18, KIF26B, APOA4, CAVIN1, GNS, GAN, AP1S3, FXYD5, SPATA31H1, TM4SF4, EXTL3, TMEM117, MUCL3, GSTP1, SLC4A11, S100A3, AK4, PPL, TMEM121B, C5orf46, POU5F1B, GPR153, CYB5R1, TGFA, CGREF1, PAQR7, KRT6B, ADIPOR1, ZNF420, DLG5, SLC29A3, NRXN3, ERRFI1, PBX4, CPD, LAMA3, TMEM106B, CLIC4, KRTAP1-5, SPHK1, DGKG, ERO1A, LDHA, PADI3, MAP2, CCN2, BRD3OS, PEPD, TINAGL1, CLIC3, ANXA9, ALOX5, HEPH, TBC1D9B, UPK2, FADS2, ONECUT3, LRIF1, HLCS, PARD6B, TMEM185B, SAA2, PDZD7, SEMA5A, TPM4, VEGFA, DLL3, FAM131B, SPRR1A, TMEM64, UBAP2L, ST6GALNAC2, PPM1J, KISS1, TBX3, VGLL1, PLXNB3, MPO, F3, RGS20, B3GLCT, IFNGR1, PLCD4, TMEM132A, CYP2U1, IFT56, BTBD16, EHBP1, WTIP, PMEPA1, RFX5, DPY19L1, SERPINB5, GOLGA7B, STIMATE, NAA25, IPPK, DSC3, KLC2, MAGEB17, VWCE, B4GALNT1, NCEH1, ZNF451, ZDBF2, MYH10, DDHD1, FADS1, HAP1, GARNL3, TNFRSF10B, CCDC81, ANXA8, WNT11, ANKRD46, ELFN2, RHCG, GDF11, BICD2, FOXRED2, SLC48A1, LRP6, RDH10, SLC7A5, ANKRD29, SCG5, PHLDA1, FNDC4, SLC22A2, DLX3, RELL2, PNMA2, ADAM9, DUSP6, PXDC1, TOR1AIP1, TMEM120B, INSIG1, LPCAT2, PTK2, CCDC85B, PSTPIP2, PIEZO1, NBPF20, WASF1, TULP3, DUOX1, LOXL4, SLC7A9, BAIAP2, SERPINA5, RBL1, HYAL3, DENND5A, TNFRSF12A, DEGS1, RNF141, MFSD12, SLC15A4, NLGN2, RHOD, MOSPD2, PCYT1B, NMNAT2, CDKN2A, TRIM29, ETV4, ACLY, PCED1B, ZSCAN32, FOCAD, SLC20A2, HOMER1, INVS, MTBP, NPTX1, GPR158, AEN, ZDHHC20, NPNT, DTX3L, CPNE7, PLEKHS1, GTF3C1, C8orf33, CTSE, LMLN, ABAT, KPNA1, SLC16A1, KLK5, FZD6, WDR24, SLC2A8, CLPB, RAD54L2, RC3H2, TMEM184B, FBXO38, POLN, CLDN16, SYCE3, PERM1, OXTR, NFAT5, TMPRSS13, MAPKBP1, SLC6A12, ZNF227, SPIRE1, B3GNT9, CNN2, NECTIN4, BHLHE40, PARG, ZNF189, LNP1, VASN, TNFRSF9, NOS3, PSMD5, ATP11A, ALDH3B2, NTN4, TGFBR2, KRT15, PODXL, PATL1, SLC66A1, LMBR1, RDH11, LSS, TIMP4, ARRDC4, APLP2, SCD, CHRNB4, AZGP1, LIMK1, CLOCK, DHCR24, RAP2B, DNAJC18, HYAL2, TNFAIP1, AREG, RAB11FIP5, GPR176, TESC, GPRC5A, RILPL1, NXN, CDIN1, TRAFD1, ADAMTSL5, DPEP1, SLC44A5, CDC50A, UBXN7, PBXIP1, CILP2, NEBL, PHGDH, ZBED8, VNN1, FOXL2, EDN1, ATG16L1, ZNF322, TMEM178B, TH, CBFB, STMN3, GALNT11, LAPTM4B, ENC1, SHOX2, NCKAP5L, CALB1, EPHA1, LIF, FGFRL1, ITGB5, DCBLD2, ARK2C, CD276, ABCA3, GPC1, FOXD1, NKD2, CEACAM6, TTYH3, IBTK, TPD52L1, CADPS, SLC22A3, EMP1, OSBPL10, ARMH4, CMTR2, CADM4, SIGLEC15, SQLE, HEBP1, TLCD5, MAPK14, PTPN11, ARHGEF28, PDLIM7, LYPD3, PPAT, S100A2, MET
Column: mmc3.xlsx-2D_HC_Normal_RLE_FC_2_p_0_05-GeneID

Genes (1753): DSC3, SLC6A20, PPL, SLC38A7, ATP11A, WDR44, ZCCHC12, KCTD11, PLCD4, ACTBL2, NCDN, C6orf15, CBX6, PLA2G12B, TRAFD1, TNK2, NCCRP1, CCNJ, CASK, NEDD4, RIMBP3, FEZF1, BICC1, HLCS, EDAR, CLCN5, TNFRSF10B, CAB39L, SMIM10L2A, SLC16A1, PARG, NPTX1, PVR, PHLDA1, KRT6C, SERPINA5, FBN2, FLNC, CLPB, CRYBG2, TMBIM1, MIB1, PRSS35, ACER2, INTS5, ACAT2, LAMC2, ADAMTSL5, SAMD4A, WFS1, CD44, ZNF354A, DUSP14, MBNL2, ALDOB, SEMA5A, OBSCN, FBP1, POMK, PDX1, F3, SLC20A2, GSTT2B, STK31, TMEM221, AMFR, BCAM, BMP7, MUC20, QPCT, PLA2R1, ISM2, CASTOR2, CDON, ABCC10, TBX15, SNTB1, ABHD6, TH, WNT11, SEC23IP, PFKFB1, CHRNB4, ABHD4, RDH11, EPB41L5, SLC9A7, PIR, LYZ, CABYR, DMBX1, ZNF75D, TIGD2, IBTK, DDX20, ELFN1, AFAP1L1, CLDN6, INA, HOMER1, TECPR2, FAM171B, PTPN14, STC2, HYAL2, TNNT1, FECH, SLC7A9, GAPVD1, SRRM3, ZBED8, KRT80, PACC1, COLGALT2, KRT4, FBXO33, GJC1, NQO1, MACC1, PSMD5, SLC20A1, MTMR1, KLK6, ORMDL3, GZF1, TYW2, WDR54, RHCG, NSMF, PRPF4, TLCD5, ANXA2, NTRK2, SEC14L2, ITGA6, RBL1, PLAUR, ATG16L1, WWTR1, INSIG1, L3MBTL1, GRK3, ZNF222, WTIP, PRB2, RHOT1, KRT16, DSG4, TGFA, LHFPL7, RELL2, NCEH1, TMCC1, PIGA, CDC14C, ZNF365, SACK1A, GPR37L1, CDK17, ZMYM2, CTSH, SNN, TNKS2, ITGB6, STX1A, NOTUM, FAM241B, GREP1, UXS1, ARHGEF3, LRAT, CYP2S1, PCDHGB2, SNRK, TSPAN9, MXRA7, MUC17, MAB21L4, DSG3, UGT1A4, RHEBL1, LIMK1, BICD1, PODXL2, CYP1B1, VGLL3, RHPN1, INTS7, SCN5A, NAV3, UPK1A, LAMC1, C8orf58, GLIS2, KRT83, MSLN, ZNF585B, LSS, TRIM16, ZNF286A, APLP2, DPYSL2, CACNA2D3, IL17RD, SLC35F3, TMEM106B, CRABP2, ATP13A2, DUSP4, CLCN4, IPO7, PLK2, ELFN2, VTCN1, RPE65, PLK5, MYRFL, CCDC9B, AOC2, RCBTB1, GJB3, ANKEF1, VGLL1, MEAK7, PCBP4, ITGA2, CNN2, FAM234B, AP3M2, HYAL3, PRSS23, PUS7, SLC27A1, BNIP3, PANX1, SLC5A9, CCDC28B, B3GLCT, GPAT4, CMTM7, STRA6, CMTR1, MRNIP, CD99L2, PPFIA4, ZYX, PGBD5, KIF3A, RYR2, IRAK1, CXCL16, MAGEB17, IGF2R, S100A11, NDP, GULP1, KLC2, GDPD1, MAPT, TMPRSS13, MSANTD4, ADGRF4, PKD2, FZD9, MICA, MSX1, CLBA1, CX3CL1, LMBR1, IDE, SLC41A1, ACSL5, SPINK13, ARHGAP29, ITGB1, GPC1, KRT6B, REEP6, NCS1, SLC6A4, DUOX2, LY6D, HIVEP2, ZNF189, IPPK, LPCAT2, STAU1, FZD3, PKM, CYP1A1, SLC39A4, ITIH6, IDI1, TUBB3, TDO2, UPK2, RRM2B, GDI1, VAT1, GLS2, CBX8, TTLL4, AADAC, NAT14, BMP4, GALNT2, EPDR1, SEMA3B, TMEM120B, LDHA, URB1, GARNL3, PITX2, INHBB, GCLM, SAV1, B4GALNT1, AP1S3, KIAA0040, GPR180, ITGA3, PFKM, SLC35E4, EAF1, MICALL1, ATP6V0E2, LPCAT1, CAMSAP2, CDIN1, SCG5, EPHX4, EPPK1, ATP2B4, PGC, EPHA1, GLB1L2, IFI6, FGD6, ZNF416, NFE2, UPK3A, IL1RAP, NEK7, FGF19, TGFB2, ALS2, PRRG1, KIFC3, CEACAM6, TNFRSF21, CLSTN3, LY6E, HACD1, CA13, PHGDH, DOLK, ANGEL1, MAPKBP1, KCTD21, RAET1G, ZNF234, STK38L, LDLRAD3, BACH1, JUP, ANO1, HEBP1, TMEM9, TMEM178B, LARGE2, DGCR2, UBD, CEMIP2, MYOF, CLDN10, SLC29A1, TRIB2, ADGRF1, CMTM6, DCUN1D3, FAM217B, MUC5AC, IGFBP1, LANCL3, WASF1, LTO1, SMAD3, ARMC9, LRRC42, LPCAT3, KLK7, NMD3, ZNRF3, MTTP, UBE2W, CHRNB1, GNA15, BHLHE40, KHDRBS3, FHL3, RC3H2, DUOXA1, KLC3, EXOC2, PLXNA1, FADS3, ISYNA1, SPRR1B, UBTD1, MSANTD3, PCSK9, SHISA4, PLEKHG1, SPINDOC, MDFI, RNF224, SLC39A6, CLIC4, LY6G6F, RAB6B, RILPL1, MAPK15, DACT1, LHB, LRIF1, NRIP3, ROPN1L, TMEM121B, SLC35G2, DLG5, TPST1, NRP2, ELMO2, MLLT11, KRT38, PAPSS1, ABCA13, IDS, AZGP1, KCNS1, ZNF260, NXN, HSD11B1L, AK4, POFUT4, PRAF2, NLGN2, SLC17A5, AKAP12, PEPD, RSPH4A, RAMP1, PLIN2, SEPTIN3, SFXN3, PNMA2, PITRM1, RGPD5, CTPS1, UBASH3B, SULT2B1, RGS11, GAD1, PAEP, NPC1L1, ZSCAN2, CCDC136, GNB5, KPNA7, TNFRSF19, CTNNB1, ABCC2, PHAF1, APOA4, CCL26, EPHA2, MBTPS2, TMEM184B, SLC30A3, RAI14, KLRG2, FCHSD1, DNAJC18, GAN, DLL3, MOSPD2, ZDHHC9, GNPDA1, MTHFD1L, ASB4, LMLN, PIM1, TNFSF9, KRT75, LRRC8B, CALCA, LDLRAD1, PLAAT1, AREG, LEMD1, ACSL4, TRAM1, FSTL3, C5orf24, USP6NL, FRMPD1, PAM, DDX3X, YIPF7, ESYT1, MFSD12, RBMS2, PIK3C2A, NOMO2, CPA4, ACMSD, MYCN, PDLIM7, TM4SF1, ZNF343, CXCR2, SLC16A4, PLA2G15, TM7SF2, TIMP4, ANKRD29, EREG, GDA, PFKFB4, HKDC1, SLC48A1, PNMA1, CDSN, TGFBR3, ARMH4, USP35, GABRE, TM2D2, HABP4, BCAS4, RNF141, SEMA3C, SLC19A2, ANXA9, LPIN1, GSDME, ACLY, PRNP, TMEM181, C1QL1, GSDMA, ZC3H10, SPRTN, VWA2, NTN4, SPTBN5, NOCT, LTBP1, IGF2BP3, ASIC1, EPOP, RPS6KA2, ADAM10, TM4SF4, HCAR1, ADIPOR1, SEC23A, IGFL4, SEMA3A, LAMB2, PTPRR, PEX5, GLS, TTC9, ELP1, SLC2A12, SERPINB5, EVA1A, ERRFI1, APOBEC1, PRR9, G3BP1, CHPF2, PRB1, STPG4, LPGAT1, RHOF, AP3M1, WDR11, HSD3B1, NEBL, SLC6A12, SLC4A9, ALPK3, WDR93, TNFSF15, CCDC85B, MYT1, LY6G6C, ADAM9, POU5F1B, KRT7, BBLN, LYRM9, PIK3AP1, LRP8, NALF1, LAMA4, MSMO1, PRDM12, MMP10, GALNT18, MOSPD1, FAM222A, GRB10, RNF146, SLC6A6, SH3BP5, ANKRD34A, STK32C, VWA1, CSE1L, CALCB, RADX, ATP12A, TCFL5, EHBP1, NDRG4, LYPD3, CDH3, GJA3, RIPK2, KDM4A, NSDHL, NXPH4, ELOVL4, ALDH18A1, RFX5, KIRREL1, ETV5, ZNF449, SLC22A2, JPT2, VWCE, CD55, PLAAT5, PRSS22, SLC66A1, SCEL, CACNG4, PGK1, SPNS2, JCAD, WFDC13, KIF26B, HMGA1, LIF, PDE10A, BAG2, NCKAP5L, HOXB8, GIT1, LHFPL2, PTCHD1, SNCG, WWC2, POFUT1, TRIB3, DUOXA2, GCLC, APBB2, SMARCAD1, PGAM4, PXDC1, FADS2, PLXNB3, MAP4K2, VNN1, NPSR1, FAM131C, PCBP3, TNFRSF10C, TFF2, NRCAM, DRD1, SHC2, ANKRD46, OSBPL3, ADRB1, FAM169A, SLC52A3, DLX3, INSIG2, ARHGAP12, ENC1, FRAS1, FSCN1, PHACTR3, PITPNC1, SLC15A1, SYCE3, ARHGAP40, CCP110, ADARB1, DKK1, INPP4B, MAPRE1, DTNB, CHI3L1, TRPC4AP, PTGES, FKBP9, BRD3OS, SAA2, DNAH5, ZNF174, ECEL1, P4HA1, PTBP3, TCF7, TNF, CLIC3, FOCAD, ARK2C, DOC2B, KRT17, DUOX1, NDST1, SOX8, POU4F1, RTN2, SLC35D4, MAPRE3, XPO5, DYRK3, NBPF3, ALCAM, TXNRD1, TFE3, PAH, UGT1A6, APOA1, DDHD1, PAX8, SETD7, PLAAT3, GABRP, PPT1, CAMSAP1, C4BPB, VEGFA, CTXN1, GRIP2, ME1, EYA3, PCED1B, MAPK8IP1, UBAP2L, SLC11A2, CREG2, TBC1D1, GJC3, SORD, GNAI2, LOXL4, KRT81, CLDN2, CKMT2, XKRX, SLC49A4, MET, MTBP, BICD2, UGT1A3, ECM1, KRT23, DEAF1, CD59, CAMKV, ZNFX1, NEU1, MAP7D2, INVS, SCAMP1, FOXD1, SBSPON, STYXL2, ZDBF2, KCNJ4, CMTR2, PI3, C2orf66, RTN4R, GREB1L, IFNGR1, CDC14B, VEZT, UBE2H, PIP4K2B, PACSIN3, S100A5, UPK3B, FOXC1, CTH, PARP14, RHOBTB2, FBXL2, REN, KLHL11, SOCS7, SESTD1, HTR1D, CRY2, SMURF1, PTPN13, RAB11FIP5, SMIM10L2B, ATP6V0A4, ULK2, GNS, FRMD5, AXIN2, CCND1, ZSCAN22, ARHGEF28, KRTAP1-5, PODXL, NINL, SLC4A3, GPR157, ALPP, SHH, HSPB8, GEM, SLCO1B1, ELOVL3, DRAM1, STRIP2, SLC38A2, GEMIN5, MORN4, MPO, TMPRSS3, C5orf46, AEN, KLF1, AQP6, EEPD1, PIP4K2C, NUP98, GRIN2B, SMOX, FAM3B, TXNRD3, SH3BP4, CDKL3, MYO18B, ITGAV, LNP1, PTCD2, ALDH4A1, A4GALT, PJA1, CDC50A, DUSP6, SLC12A4, SP5, ZNF451, PEA15, KBTBD6, TMEM151A, CXCL8, RAET1L, FDFT1, GPRIN1, KRT15, DEGS1, NUP205, DRC10, STARD3, AMPD3, CPD, CBS, PTCHD4, SERPINA4, IFIT5, IFT56, WNT7B, MATCAP2, FOXN2, IQANK1, PALM3, UGGT2, SLC2A6, ZNF185, CYP1A2, CAV1, MMP20, SLC25A1, KLF7, AARS1, NFE2L3, FOXL2, SYNPR, SLC45A4, RPRD1B, GPR153, WWC3, CYSRT1, COLGALT1, TOMM5, ABCB1, DNAAF3, PBXIP1, DPYSL5, AHCTF1, ABCG1, H3C6, ALDH3B2, DHCR24, PHLDA3, NAA25, GJB4, TBX3, PALD1, AMN1, HIVEP3, PRMT3, SELENOI, WFDC10B, NOTCH3, SLC7A7, FZD4, OTUD4, SLIT1, NPC1, AMOTL2, PLEKHN1, TFPI, UNC93A, SQLE, MME, POPDC3, CEP76, PRR36, MGAT5, UNC119, SLC12A7, VCL, GM2A, FNDC4, ABCA7, ZBED2, PLAG1, ZNF629, ABTB2, MED20, MYH4, AMIGO2, ZNF281, PLEKHS1, EEF1A2, ACTN1, FOXQ1, SPINK7, SCD5, FBXO44, EDC3, SPRR2D, KRT6A, ABHD2, KRT14, SLCO4A1, GJB6, HEATR6, AKR1C4, DENND5A, ERP27, SLCO1B3, OTX1, ENO2, SPC24, UNC5A, CHPF, KLHL17, ZNF322, DSE, POLR1B, PATL1, SPIRE1, TBC1D16, SPRR3, RHBDF2, SOX9, SEMA7A, PTPRU, TTC9B, UBR3, LRATD2, SRD5A1, PADI3, PHLDA2, KIF1A, FBXO2, CXCL1, DGKG, B3GALNT2, ZNF670, TGFBI, RHOD, ODAM, SLC45A1, APLF, EFR3B, PLAU, RNF223, CYB5R1, KHK, VSTM2L, ATP13A3, STIMATE, EXT2, NPFFR1, IGFN1, TAS2R4, RBAK, KISS1, PTK2, ASCL5, LRRN1, PIEZO1, PARD6B, SLC29A3, CHST4, FGF18, PPM1J, ARHGEF4, HSPG2, CLDN16, SULT1C3, SQSTM1, HSPA4L, OSBP2, ARVCF, FHIP2A, AACS, FGF22, CBFB, PSAT1, ZNF319, TLL2, KLHL21, RBP3, L1CAM, GDF11, KRT84, CD46, SLC19A1, AOAH, TNFRSF12A, TANGO6, ATMIN, BSN, NT5C2, IARS1, PGF, BLTP3A, ABCA12, CNTN2, ZKSCAN3, ZNF473, COL17A1, CDKN2A, TLX1, KPNA5, TNFRSF10D, UGT8, PLD6, TOM1L2, GCH1, MS4A10, LDHC, CITED4, APMAP, PCYOX1, TINAGL1, ZNF583, CSF2, GRIN2D, FBXO30, SFRP5, COL16A1, NETO2, RAB3B, FYTTD1, CPO, RIPK4, S100A2, MVD, TMEM64, AQP2, TRPV4, CEACAM18, SGPL1, SEC14L6, RETREG3, BTBD3, SERINC3, NOMO1, LAMP3, STAM, TUBA1A, SLC4A11, EPHB1, MRTFB, KRT13, IFFO2, LDLR, PCYT1B, ANKRD1, HSF2, GALC, ZNF114, CCDC81, TBC1D9B, TSKU, TWSG1, PAQR7, MELTF, ANKS6, PFKFB3, STXBP1, RGS20, ADGRD2, SLC40A1, PSTPIP2, UBXN7, MTMR6, JRK, SC5D, PNPLA3, NEDD9, SDC3, MYC, SERPINB2, BBS2, PCMTD2, SLC4A8, CFAP45, SLC2A1, DTX3L, SLC9A6, ULBP2, FLNA, NEFL, MAP2, RNF24, ETV4, SCARB1, GRHL1, SNTA1, GSTM3, TFAP2C, BAIAP2, COMP, TRIM5, ABHD12, ZSWIM1, PAX9, CYP2U1, NFAT5, UBE3C, GLI2, ENPP5, MCFD2, MAOB, ACTR3B, SLC7A1, CYP3A7, HSDL1, B4GALT6, CADPS, SHISA8, B3GALNT1, SH3TC2, PPBP, ALOX5, SERAC1, CDR2L, TRIM23, ZNF790, FABP6, C8orf33, SLC3A2, GPR158, KIZ, CSRP2, C1orf116, CSPG5, PERM1, SCARB2, NUP188, LAMA5, CXCL6, PKIA, FZD7, HSPA12A, PPM1H, GPR176, PROSER2, AJUBA, TNFRSF1B, GSTP1, SMIM29, CLDN9, SCD, GPD1, SHOX2, ABCA3, LAMA3, CALB2, KCNV1, KIAA1549, BAMBI, AFAP1L2, TNS4, SNX25, POLR3A, GRINA, TTC8, EGFL7, PADI1, SLC12A2, GRHL3, CGREF1, RBP1, KCTD20, VANGL1, MCIDAS, MORC4, EDN1, GBE1, CAVIN1, HEPH, VASN, UHMK1, FAM227A, TSPAN5, FAM89A, SLC34A2, TMEM17, ANXA8, IGFL2, BCL2L1, PLEKHA8, ITGB8, CIMAP3, ZNF280A, MGAM2, KCNJ14, SLC7A11, WDR47, METRN, LBH, TMTC3, C1orf216, NMUR2, KIF3C, SERPINI1, GPX3, MAP4K3, ACSL6, TMEM185B, TPBGL, ACOT9, PELI3, IVL, AASDHPPT, BTRC, PSORS1C2, CLDN20, PEG10, B3GALT6, IGFL1, PDLIM4, TENT5B, RBPMS, TMEM139, MAP6, TULP3, TACSTD2, ANGPTL4, RAP2B, BLACAT1, ZFX, KRT34, PIP5KL1, CFAP46, OR2I1, CHAC1, SIM2, FXYD5, ZNF488, HAP1, WWC1, ANXA10, TMEM25, IL32, FOLR1, PRKCG, LIPG, TGIF2, LAPTM4B, GPR137B, POLN, CABP1, ITGB5, TCN1, PPP1R3D, GPR87, SUN1, DOCK9, FBXO38, NANP, TNNI3, KBTBD8, GPAM, PNCK, NATD1, PROCR, BBS10, TRNP1, TOR1AIP2, RHBDF1, KCNK5, WDR24, FHL2, PPM1F, IL33, DHCR7, ST3GAL1, SEC14L4, XPOT, PLK3, C1orf198, LRRC8E, PPAT, EPHB6, AHNAK2, UGT1A10, GALNT11, KLK10, ZBTB6, FADS1, TPPP, BOK, SDC4, PCDHGB7, DCBLD2, DDN, UBA6, ONECUT3, GABARAPL1, TGM1, AGAP3, MMP17, B3GNT9, SPHK1, TUFT1, IFNLR1, BTBD16, YTHDF3, FILIP1L, MPZL3, NMNAT2, INSL4, ST6GALNAC2, PPP2R2C, ZBTB26, AMZ1, ABLIM3, KCNMB4, MRGBP, ZNF35, MTMR12, FAM53C, WNT3, MINPP1, TNNC1, POR, ZMAT3, RTL10, MYEOV, ELOVL7, ARHGEF37, FADS6, PDZD7, DSTYK, ZNF805, TMEM117, ARRDC4, ADRA2C, TNFAIP2, GAL, FOXRED2, MED1, KIAA1958, CDK6, ANO4, LCN2, CA9, CYP2E1, DPEP1, LHX6, SLC30A2, DGAT2, CALB1, ELOVL5, INPP5F, PLOD1, GTF2IRD1, KCNK7, SERPINE2, SLC39A10, FZD6, OSBPL10, CEMIP, ADIRF, AQP5, LAMB3, MYZAP, NCSTN, DBNDD1, ZNF695, CPNE7, NR1D2, CD109, PRAME, NBPF20, TTPAL, SYT1, URB2, DAPP1, IL1RN, DYNLT3, ALDOC, PTK7, PHLDB2, ALDH1A3, ZNF845, DNAJC6, TMOD2, IGFBP3, UGT1A5, FOSL1, GRAMD1B, ARHGAP23, FUT1, JAG2, ST3GAL6, KLK5, RBFOX2, AP4E1, GOLGA7B, LRCH1, SLC7A5, SLC46A1, GDPD5, CEP170, FBXW11, ZUP1, PALB2, TNC, SMKR1, ABTB3, TPD52L2, ZSCAN32, PLAGL2, CCNG2, USP44, EFR3A, TMEM132A, GNA12, SH2D5, SPATA31H1, RNF6, ANXA8L1, SORL1, CBARP, AGRN, KRT18, MYL9, SERPINB7, ANKRD50, NOS3, AHR, SLC5A3, EN2, GPRC5A, FYCO1, CDCP1, LAMP2, ABCC1, CCNO, HAS3, OXTR, MMP7, TFAP2A, CD276, TNFRSF9, IRAK2, PLBD2, LRRC8A, ASPHD1, GDF15, EXTL3, CEP85, PBX4, TBC1D2, OBI1, ERO1A, MAK16, TMEM245, SAMD8, SLC39A13, SERPINB9, CST6, GAST, EMP1, XPR1, PSCA, SLC34A3, GOLT1A, LDB1, PELI1, CLDN1, RNF39, SENP2, SLC2A8, ZNF623, TYRO3, POMGNT2, PSAPL1, ANXA3, TIPARP, TMEM43, PLEKHA1, MMP1, ADAM8, CECR2, NRXN3, FLRT3, CSNK2A3, KRTAP3-1, INHBA, STT3B, ANO6, PEDS1, LRRC58, MUCL3, TGFBR2, CASP2, P4HA2, ZMYND15, CAV2, TICAM1, OR10H1, STMN3, YTHDF1, MUC16, CADM4, RNF128, NPNT, FGFRL1, KCTD19, CLDN12, IL23A, KIAA1191, HAPLN3, SHC4, SFTA2, MAT2A, ANXA1, DEFA5, DKK4, CILP2, NKD1, DIO3, PIKFYVE, TPM4, CAVIN3, TPD52L1, APP, RNF43, ZNF420, CTSE, TUBB2B, REEP2, EVX1, SIGLEC15, DENND2C, CDA, ZZZ3, CCN2, SLC25A44, APLP1, CLOCK, WNT7A, STRIP1, RAD54L2, CAVIN4, SLC15A4, CALCOCO1, CCDC198, PTPN11, GLTPD2, POU2F3, PCP4L1, KLK11, LZTS3, SRD5A3, PACS1, PRSS1, ABAT, CBX2, ZNF235, SPOCD1, CKM, OTUB2, SLC22A3, BNIP3L, ARHGDIG, CSRNP2, SLC44A5, HS6ST2, OCLN, GDAP1, RDH10, BCR, LARP6, CNNM1, ZNF778, LRP6, PLEKHB1, NPLOC4, KLK8, NKD2, ACVR1, TGM2, CD82, SLC1A1, INTS2, KRT37, SLC51A, PLPPR2, ULBP3, DNAH12, THAP8, TEX48, MFSD2B, NTF4, ATP6V1C1, API5, ZNF227, TNFAIP1, PERP, TOMM34, E2F6, MTCL1, MAPK14, PKP1, SPRR1A, DPY19L1, FAM131B, PSPH, PDP1, PIAS3, RBCK1, HSPH1, DBN1, JAG1, PPP2R5B, UGT1A1, PDGFB, GTF3C1, SEMA4F, ECE1, SERINC5, LMCD1, BMAL2, FAM91A1, LMTK3, SMLR1, EXOC6B, ZCCHC18, TTYH3, RB1CC1, VPS18, SMCO3, HEPHL1, ATG9B, RIPPLY3, SLC35D3, KRTAP2-3, ZDHHC20, HS3ST1, NMU, MSX2, TESC, PSORS1C1, FBXO21, PMEPA1, EIF5A2, TRIM29, NALF2, FRMD6, CEP19, MYH10, TMEM150A, KPNA1, GPSM1, MYRF, ZNF550, GALNT6, ACSL1, TOR1AIP1, ANOS1, SAA1, DMKN, SIX2, NMB, CCDC78, NECTIN4, DUSP10, TULP4, PIK3R3, ALOXE3, DDHD2, CCNY, GCOM1, NUDT4, MB21D2, TM4SF20, PRSS2, MOCS3, RPTN, SARM1, SLC16A13, ZNF445, SCRN1, S100A3, FIGNL1, KIF1B
Column: mmc3.xlsx-2D_HC_Normal_RLE_FC_2_p_0_05-gene_sym

Paper: PMC10910304 (part 2 of 3)
